Paper: PMC8712163
Gene lists read by software from the paper's tables and supplementary files (Rummagene). Names were converted to human gene symbols, whatever the organism studied; row order is not kept.

Column: PD2021-9919129.nxml--DataSet
Caption: in Figure 1. The list of the same m6A modification genes is shown in **Table 2**  The m6A modification genes in the two groups of DEGsGSE120306HNRNPCFTOGSE22491WTAPALKBH5METTL14HNRNPDLEIF3AMETTL3
Genes (8): METTL3, EIF3A, FTO, METTL14, WTAP, HNRNPDL, HNRNPC, ALKBH5
